Paper: PMC8935708
Source: Rummagene, which extracts columns of genes from supplementary tables. Genes are given as human symbols even where the study used another organism, and not in the table's order.

Column: 13045_2022_1248_MOESM1_ESM.docx-3-Antibodies
Caption: lung was ameliorated by SM. SM also promoted apoptosis and autophagy in vivo. (Fig. **1**)  Additional file 1. Materials and Methods, Supplementary figures, Supplementary tables
Genes (7): CD4 CD86 CD8A ITGAM ITGAX MRC1 PTPRC
